Source: Rummagene, which extracts columns of genes from supplementary tables. Genes are given as human symbols even where the study used another organism, and not in the table's order.

Genes (9): COX6A1 DIMT1 DOCK9 FASTK LIG1 MIA3 PDE1C RPL7A VARS1
Column: 41598_2022_Article_13791.nxml--Host_gene
Caption: the OP-associated ceRNA mechanisms. The basic information regarding the DECs was listed in Table **2**  Basic information of the 10 target circRNAsCOX6A1DOCK9PDE1CMIA3LIG1VARSRPL7AFASTKDIMT1

Paper: PMC9184474
